Paper: PMC10666777
Source: Rummagene, which extracts columns of genes from supplementary tables. Genes are given as human symbols even where the study used another organism, and not in the table's order.

Column: Table2.xlsx-Sheet1-SRSF2
Caption: Click here for additional data file
Genes (563): DUSP28, COLEC11, RWDD2A, AKR7A3, TELO2, ALPK1, HS2ST1, NID1, TBC1D10B, TTLL12, ABCA7, MAMDC4, TSEN54, PPM1J, YPEL3, ASB9, ACSL5, CEL, PTGIR, KDM8, DXO, GRB2, PITPNM2, ZNF83, RBBP6, DEPDC5, SSBP3, MYL12A, PTPN2, CHCHD7, PITHD1, SRMS, HEXIM2, RAB40C, HOXC13, AP1AR, ZNF383, TYMS, GPBP1L1, MTFR1L, DENND1C, RAPGEF6, AGER, ATP6V1C2, RNASET2, SLC60A1, P4HTM, CBX8, PLB1, TMEM278, TIFA, SNCG, NR4A2, WDR90, MFNG, MN1, GLYCTK, PAFAH1B3, D2HGDH, SAMD10, VSIG2, PCGF3, PTPN7, CCDC24, ROM1, NAA80, FIBCD1, COQ7, FBRS, ARVCF, REEP6, COX6B2, E4F1, AGMAT, TIAM1, ADAMTS15, BTBD16, ORAI3, CPS1, TCEANC2, AFMID, NUBP1, BTF3L4, PSMG2, ZNF670, PCED1A, ABHD14B, CHTF18, PLIN4, SFI1, DRC9, ITGB7, TAC3, ZNF888, ZNF266, SEMA3B, ZNF248, SYTL1, BID, ZNF274, SIRT7, NGB, ZNF589, ASPSCR1, RUFY3, GGT6, MINDY3, KCP, SH3GLB2, TTC9, SLFN13, DMRTA2, ZNF708, IDNK, TRPV1, CRAMP1, HCAR1, ZNF276, PRR14, PIK3R3, PAQR7, STRA8, ANKRD65, ACADM, SIT1, LRATD1, SLC49A3, ZNF606, GJB6, APOBR, SP140, FAAH, TNFRSF13C, SRPK3, ZNF229, RHBDL1, CIRBP, ECHDC2, ABT1, THYN1, HEXD, ARSI, BATF, DNASE1L3, ZMYM6, PHYHD1, MIOX, SERPINF1, SPDYC, HAGHL, RHOT2, CCDC102A, PPP1R16A, CIAO3, SLC26A9, KAT8, ZNF224, NR6A1, MOXD1, HLA-DOB, DNASE1, SST, SERPINI1, M1AP, GOLGA8A, MROH2A, INTS6L, BDH2, C16orf86, CASP9, GRAMD4, ELP1, BRICD5, UBE2G2, ZNF132, TMEM186, WRAP73, PTPN18, PHACTR4, LARP7, FCHO1, RSRP1, LLGL2, NSUN6, CD19, ZNF518A, ANKMY1, RNF183, NAALADL1, LYPD1, ING5, HSH2D, ZNF816, S100A4, E2F2, SERAC1, NEK8, CCDC88B, TMEM92, TIA1, EGLN3, DNALI1, CADM4, SLC25A45, EEF1E1, HID1, S1PR4, ABHD14A, FUS, ANKRD13A, RASIP1, ZNF263, THOC1, SELENOK, SLC35A1, EPHB3, ZNF320, PDLIM2, CCDC146, CENPC, CCDC88C, LFNG, TSPAN1, NCF1, SRSF11, NTHL1, GPRC5B, SRSF4, IFT140, CORO1A, CLDN19, RBM38, CCN6, TIMP3, EML1, SLC27A5, SERPINF2, CALHM2, PGBD2, IL23A, GGA2, IP6K2, ATAD3C, SPTBN5, LPIN2, METTL23, SETMAR, PSMG4, MACC1, HMGN3, FBF1, LYG1, CFAP298, GLB1L, LIMD2, EFCAB7, TMPRSS11A, LDLRAD1, PHF7, UBE2I, PRSS36, NOBOX, CHD4, YTHDF2, ZMYND8, SH2B1, NADK, UNC13D, PAXBP1, CA13, EN1, CAMTA1, SAMD1, USP20, PNISR, BBIP1, TAS1R3, AKR1A1, LTC4S, SRSF5, ENTPD8, DENND2D, EPO, LCK, DORIP1, GPR143, ZNF112, APOBEC3H, FASLG, TXNIP, CHRNB1, LRRC56, PIWIL2, ENOSF1, MYO15B, SLC17A9, ABAT, ZNF512, VAMP1, APOM, ARHGAP4, ZNF764, PRKCE, UBXN11, KLHDC9, ATXN7L2, ZBED11, TNFRSF4, BAIAP3, TGIF1, PYGO2, SYT8, MAST2, DEF6, MSLN, CCDC78, ANTKMT, ITGB3BP, ZSCAN18, FOXJ1, GPT, THBD, ZAP70, ZNF785, UBE3D, GRB10, AP4B1, ZNF528, MOK, KCNJ15, ATG9B, BANK1, RCC1, TBX6, KCNN4, CPPED1, DCXR, ZNF837, NINL, GPANK1, AJM1, RCOR2, DCAF8, PRPSAP1, ZNF559, METRN, MEAF6, AXIN1, KTI12, RETSAT, MATCAP1, SMCHD1, UBXN8, WHRN, FHIP2B, ZNF211, MCRIP2, GRIP1, PRKCZ, CES3, ZNF600, RINL, FOXO1, PTAFR, LRRC73, KLC4, CROCC, PGGHG, COMMD3, DRD4, MORN3, GIPC2, NPR1, LSM10, PTX4, HKDC1, PRR19, ZNF75A, CCDC74A, ZRANB2, OXLD1, GTF2B, ALG6, FUZ, SSTR5, LGI4, CPNE5, RABEP2, NR2F1, PIWIL4, SUOX, FBXL19, LY6G5C, TRIM47, LYRM1, CCDC18, ZNF671, PCP4, SAFB2, GLB1L2, INKA2, NLRC3, MAPK8IP3, ARHGEF3, ANXA9, KYAT3, TRIM72, TMC8, HDDC2, TMEM220, PLEKHJ1, VILL, STX19, CCDC61, NSMCE4A, SULF2, CTF1, CBFA2T3, NHERF2, ZNF10, CALHM1, MSGN1, JAK3, KAT2A, OSBPL7, RNPC3, GPER1, RENBP, SLC39A4, ZNF672, METTL4, PBX4, UPK3B, DRC10, CAPN10, BICDL1, PRPF38A, CYP2W1, ZNF326, PDIA2, MYH7B, OARD1, PARVG, FIG4, IZUMO4, EVC2, CAPS, UCN3, PCSK4, LY75, HES5, HPGDS, TSPOAP1, NDC80, PHKG2, NAT9, TANC2, SMIM8, PRKAB1, GGA1, FAM240C, SMIM24, SLC44A4, RNPS1, NFIA, TRIM39, NUDT16L1, HS3ST6, FBXL16, ARHGEF18, RAC3, CELSR3, STXBP3, PEBP1, PARP3, BMI1, ZNF550, ZNF329, ZNF174, QRICH2, PNPLA2, REC8, CEP76, CLTRN, SLC25A42, SLC25A10, C6orf136, ZSCAN16, ANKK1, KLHDC7B, PARD6A, SLC16A5, ARHGEF19, DOK7, ZNF341, PHYHIP, ZNF552, KCNAB2, HPN, RBM6, HP1BP3, TSKS, OCEL1, PCBD2, OGG1, PPCDC, CACNA2D3, SLC25A19, CEP131, ZDHHC11B, ZBTB48, HNRNPD, ZNF836, GFER, ASB13, MZF1, RAB26, SEPTIN1, FAM90A1, EAF2, CARMIL2, ZNF783, OMA1, ATP13A5, DPH5, IL34, NIPAL4, ISCU, SIGIRR, KLHL17, CCDC57, RPUSD1, CARD9, CEP192, ZSCAN12, POLR1C, CRACR2B, MYOC, SYNE4, PNRC2, TUSC2, NR5A1, MLLT6, C15orf62, GKAP1, SYNGR3, TMEM80, TMCC3, PPM1N, RPH3AL, EEF1AKMT2, ZSCAN9, FOXL2, EME2, FZD10, ATG16L2, MISP3, MRFAP1L1, CD164L2, ZNF738, KIF17, MAP4K1, DEAF1
